Gene lists read by software from the paper's tables and supplementary files (Rummagene). Names were converted to human gene symbols, whatever the organism studied; row order is not kept.

Genes (47): ATP5PO, GMPR2, PPP1R18, SEC24B, MGAT4A, TERF2, RAB3B, CTBP2, PXK, MEIS2, SBDS, CUL2, CA5B, TTC27, MTCH1, ADNP2, OTULINL, STRBP, MMD, AIDA, TIRAP, SETD3, CNEP1R1, ZDHHC6, PSIP1, GTF3A, RBM3, SLC25A43, ATP6V0C, ARMC10, UCHL5, FAM171B, DNAJC14, PBK, IER3IP1, CEP20, PABPC1, PGK1, FKBP1A, ANK3, STPG2, MED6, TPT1, NFE2L3, GLUL, TNFRSF19, EIF3CL
Column: pone.0286861.s017.xlsx-Sheet1-S7_Table_RetroCNV_parent_genes_with_unresolved_retrocopy_insertions
Caption: genes, indicating that retroCNVs with unresolved insertion sites were present for those parent genes (**S7 Table**)  RetroCNV parent genes with unresolved retrocopy insertions.(XLSX)  Click here for additional data file

Genes (28): AKIRIN1, THAP12, PCGF5, GAPDH, KRT19, RPS17, SPCS1, COPS4, RPL19, RPL23A, RPL21, HSPA8, ACADSB, RPL15, EIF3J, PPDPF, RAP1A, MAPRE3, CDC42, DCTD, KCTD20, PSME3, YBX1, RPL32, RSL24D1, UCHL3, EEF1A1, TMEM242
Column: pone.0286861.s018.xlsx-Sheet1-Unnamed_2
Caption: in any samples to be retroCNVs. We identified a total of 32 reference retroCNVs (**S8 Table**)  EquCab3.0 reference retroCNV.(XLSX)  Click here for additional data file

Genes (12): TMEM178B, MYH15, NCOA1, KCNH1, SH3D19, SNX2, AGBL1, RBPJ, FMNL2, PELI2, MYLK3, CCDC77
Column: pone.0286861.s018.xlsx-Sheet1-Unnamed_4
Caption: in any samples to be retroCNVs. We identified a total of 32 reference retroCNVs (**S8 Table**)  EquCab3.0 reference retroCNV.(XLSX)  Click here for additional data file

Genes (144): CES5A, CNDP1, COMMD9, GYS2, SYT14, DARS1, NUP205, EMID1, C6, CNTN1, SESTD1, CHCHD3, SNRPD1, ASZ1, TADA2A, EXD2, DNAAF4, ALS2, NEK11, RB1, PEX5L, TMEM131, MCMDC2, TXNRD3, MED15, TBCA, C2orf92, MAN1A1, NREP, STK10, BEX3, REPS2, KIAA1549L, MYO5A, ELMOD1, ASIC5, DENND5A, TINAG, PDIA4, DLGAP2, BCAS1, CWH43, OSBPL9, KIF6, THUMPD3, ZNF81, CCNY, SLC25A21, GRM7, FMN2, FAM117B, INPP4B, ARMH4, PDZD8, MCM10, WDR33, PPP4R3B, FMN1, ARGLU1, CNTN6, NMNAT3, ADAMTS20, COL22A1, TRIM24, RNF130, SIRAL1, GALC, MCTP1, ANKUB1, CUTC, SPINK4, RASSF3, STK36, SPATA16, GLOD4, GPC4, IFT56, EPHB6, PPFIA2, PCLAF, SHROOM2, SHROOM3, PADI4, ASB4, RBFOX2, TULP3, AKAP7, SH3KBP1, PPP1R12B, BRDT, FSHR, EIF3B, MTUS1, PPP1R36, SLC25A12, PPM1L, DEFB123, ADAM2, MRPL15, ERG28, ADAMTS17, STARD13, UNC5D, EXTL2, ZCRB1, RALGAPA2, CACNB2, PML, ANKRD33B, DEFB114, MYOM1, NRXN3, FGF14, FAM171B, SUPT3H, JMJD1C, ITGA9, FBXO16, PDE10A, HSPA12A, DLG2, CABLES1, LNX2, RFX4, FXR1, MACROD2, DTNB, TDRD9, ZDHHC19, NUPR2, HSD17B6, RANBP17, VPS13D, CHM, MTBP, SORCS3, CPD, MIB1, SLC35D4, SPATS2, TRMT10B, KANSL3, EYA2, USP43
Column: pone.0286861.s014.xlsx-Sheet1-Unnamed_4
Caption: genes. In total, 437 retroCNV insertions from 353 parent genes were resolved (Fig 1, **S4 Table**)  Non-reference retroCNV identified in 86 equids.(XLSX)  Click here for additional data file

Genes (317): TDRD6, RPL35A, VCF1, SRP19, OVOL2, RPL15, MSANTD3, UBA5, PIK3CB, ANP32A, ATP10A, WDR48, CDIPT, TMEM39B, SKP2, RHOA, MTHFD2, RPL5, TSPAN7, ABHD17C, RIPK2, RAB2A, RPL10A, PDLIM1, ANP32B, RPL18, BCCIP, RCBTB1, SINHCAF, FKBP5, IKZF5, PRDX6, KARS1, PCNP, CENPH, RPL4, ZFAND2A, EIF3F, TIMM17A, NIF3L1, RPL29, PRKD3, KPNA2, ALG11, EEF1B2, VAMP3, USP39, DERL2, EIF4B, MSMO1, CSDE1, RACK1, RPS8, EXTL2, USP21, RPL26, DESI1, PCBP2, GAPDH, BZW1, HIGD1A, CCT4, CBR4, RAB8B, PLEKHA5, DCAF13, LSM3, ZNF891, RPL39, ATP11B, ATP6V1E1, EIF3L, APPL1, SKA2, CAB39L, RPL14, TIA1, ZNF664, CSNK2B, RPL36A, HNRNPDL, ERLIN1, PRMT2, ING3, DNM2, VDAC1, SARAF, ACTB, RTF1, ATP6V1G2, EIF4EBP1, EEF1A1, GPBP1, PGRMC1, TIGAR, ATP2B4, NSL1, PRDM4, FAABTP, RCC2, USP10, SSBP2, HPRT1, DDIAS, SET, ATP5PF, HNRNPA1, GOSR2, SNRPB2, CDC20, DCAF5, ST13, RUFY3, OSBPL9, ARL6IP1, LDHB, GEMIN8, CSNK2A1, ADNP, MYL9, TIMCC, PNRC2, EIF1AX, HSPA8, G3BP1, TAX1BP3, FAM76B, DNAJB4, NCOA4, FARSB, KPNA4, BET1, GLRX, OST4, SPCS2, SIRT5, CFL2, PRPF38A, NUDT21, RPS3A, AMD1, HMGN1, HOOK3, MORF4L1, CENPN, SKA3, PRDX1, CIAO1, SEC62, PRDX2, CCDC43, TAF1B, TUBB3, RPL37A, SERPINB1, TMEM185A, PMAIP1, CKAP2, COMMD10, UCHL1, CKAP2L, KHDRBS3, ZNF277, EIF4E3, KRT18, CALM1, SSBP1, YAP1, PNISR, UBE2D3, CLIC1, SFPQ, LCORL, NCS1, RPSA, UBP1, TSPAN6, GNL3L, LMBR1L, WBP11, NCOA5, MRPL37, PAQR3, TMEM170A, DDA1, CCDC90B, ARF4, MAGT1, PPP3R1, B3GNT2, TFAM, RFK, PTP4A1, SLC25A51, CEP57, APOOL, MTFR1, PCMT1, HECA, GPN3, NAA60, L2HGDH, MFF, GCSH, SDAD1, NAP1L4, CCT8, TLE4, ATMIN, ZNF326, AP1S2, CBFB, PRNP, TMEM106B, ENY2, RBPMS, S100A10, FBXL5, HSPD1, ZNF260, HMGN2, UBE2N, EXOSC8, RPL9, PKM, PAIP1, FAXC, COXFA4, MYCBP, SELENOK, ARPP19, SNRPN, RPL7, WBP4, MIX23, PSMA2, MALSU1, CDC42, TUBB, NDFIP2, STMP1, HMGB1, NACA, SCP2, TFAP2A, TBL1XR1, SH3BGRL, EIF2A, HBP1, KRT8, CNIH1, HNRNPK, ELAVL2, DPH3, MEA1, FYTTD1, MFSD1, PGAM1, SNURF, HNRNPR, JCHAIN, RIC8A, FECH, DRG1, MCFD2, NDUFS4, UQCRC2, PRKAA1, RBMX, CRCP, FUT8, CCL15, CDK2AP1, HERC3, NXT2, RPS26, FNDC3A, UBA52, HADHB, PLD3, UMAD1, PCGF2, TRIT1, PPIA, ARMC1, HAX1, LANCL2, SH3RF1, MARVELD2, TIMM9, TPM3, RBM43, UBE2J1, MIF, PABPC4, AKR1B1, NUDT19, CDC5L, UBXN4, RAF1, MAP1LC3B, NAA20, PRDX3, NPM3, CPSF7, FXN, RPS24, SPOP, NDUFA3, TRIM59, NFYB, SEC23A, GNPAT, FUS, FKBP3, GZF1, LGSN
Column: pone.0286861.s012.xlsx-Sheet1-S2_Table_5_and_3_junction_sequence_of_the_equine_retroCNV_insertions_resolved_by_TEBreak
Caption: [39]. The TEBreak 5’ and 3’ junction sequences for the retroCNVs are available in **S2 Table**  5’ and 3’ junction sequence of the equine retroCNV insertions resolved by TEBreak.(XLSX)  Click here for additional data file

Genes (53): PNRC2, PTP4A1, GPBP1, CDIPT, FAXC, ALG11, NFYB, KPNA4, NXT2, CSNK2A1, STMP1, ATP6V1G2, TRIT1, PRPF38A, PRKD3, TBL1XR1, NPM3, SLC25A51, PCNP, AMD1, TIMM17A, MAGT1, CIAO1, PPP3R1, TMEM39B, DDIAS, ATP6V1E1, VAMP3, SIRT5, L2HGDH, EIF2A, ELAVL2, SKA3, PAQR3, ATMIN, HAX1, RCBTB1, SKP2, TUBB, CDC42, ING3, PABPC4, WBP11, CCT4, ANP32A, GZF1, RPS8, TIMM9, SKA2, UBXN4, USP21, EIF1AX, LGSN
Column: pone.0286861.s016.xlsx-Sheet1-S6_Table_Location_and_consequence_of_retrocopy_specific_variants
Caption: of the LCORL parent genes and retrocopies using the previously identified retrocopy specific variants (**S6 Table**)  Location and consequence of retrocopy specific variants.(XLSX)  Click here for additional data file

Paper: PMC10249811
